Paper: PMC11812010
Source: Rummagene, which extracts columns of genes from supplementary tables. Genes are given as human symbols even where the study used another organism, and not in the table's order.

Column: pr4c00728_si_001.pdf-0-Assay_name
Genes (23): ADAM8, ANXA1, AREG, CD160, CD207, CD27, CD48, CD70, CDKN1A, CEACAM1, CEACAM5, CPE, CRNN, CTSV, CXCL13, DLL1, EPHA2, ESM1, FADD, FCRLB, FGFBP1, FOLR1, TXLNA

Column: pr4c00728_si_001.pdf-0-Gene_name
Genes (26): ADAM8, ADAMTS15, ANXA1, AREG, CA9, CD160, CD207, CD27, CD48, CD70, CDKN1A, CEACAM1, CEACAM5, CPE, CRNN, CTSV, CXCL13, DLL1, EPHA2, ESM1, FADD, FCRLB, FGFBP1, FOLR1, NT5E, TXLNA

Column: pr4c00728_si_001.pdf-1-RET
Genes (19): ABL1, FASLG, GPNMB, KITLG, LY9, LYN, RSPO3, SCAMP3, SDC1, SEZ6L, SPARC, TCL1A, TFPI2, TGFA, TGFBR2, TLR3, TNFSF10, TNFSF13, TNFSF4

Column: pr4c00728_si_001.pdf-1-RET_1
Genes (26): ABL1, ERBB2, ERBB3, ERBB4, FASLG, GPNMB, KDR, KITLG, LY9, LYN, RSPO3, SCAMP3, SDC1, SEZ6L, SPARC, TCL1A, TFPI2, TGFA, TGFBR2, TLR3, TNFRSF19, TNFRSF4, TNFRSF6B, TNFSF10, TNFSF13, VEGFA

Column: pr4c00728_si_001.pdf-2-FLT4
Genes (6): CCN4, CXCL17, VIM, WFDC2, WIF1, XPNPEP2

Column: pr4c00728_si_001.pdf-3-IGF1R
Genes (36): ABL1, AREG, CD207, CD27, CD48, CD70, CDKN1A, CEACAM1, EGF, EPHA2, ERBB2, ERBB4, FADD, FCRLB, FLT4, FOLR1, FURIN, GPNMB, GZMH, ITGB5, LY9, MSLN, NECTIN4, PODXL, PPY, RSPO3, S100A11, SCAMP3, SDC1, TCL1A, TLR3, TNFSF13, TXLNA, WFDC2, WIF1, XPNPEP2

Column: pr4c00728_si_001.pdf-4-CEACAM5
Genes (32): ABL1, AREG, CD207, CD27, CD48, CD70, CEACAM1, EGF, EPHA2, ERBB2, ERBB4, FADD, FOLR1, FURIN, GZMH, IGF1R, ITGB5, LY9, LYN, MSLN, NECTIN4, PPY, RET, RSPO3, S100A11, SCAMP3, TLR3, TNFSF13, TXLNA, WFDC2, WIF1, XPNPEP2
